Paper: PMC6548748
Source: Rummagene, which extracts columns of genes from supplementary tables. Genes are given as human symbols even where the study used another organism, and not in the table's order.

Column: 10549_2019_5210_MOESM1_ESM.doc-0-Gene_locus
Caption: Supplementary material 1 (DOC 49 KB)
Genes (11): CDKN2A, ZNF365, CASP8, COX11, FGFR2, ZMIZ1, TOX3, RAD51B, LSP1, SLC4A7, ESR1
